Paper: PMC6942048
Gene lists read by software from the paper's tables and supplementary files (Rummagene). Names were converted to human gene symbols, whatever the organism studied; row order is not kept.

Column: supp_gad.329417.119_Supplemental_Table_S1.xlsx-Sheet1-Unnamed_1
Caption: Supplemental Material
Genes (160): RNF125, SLK, IFRD1, MAP3K2, CPEB1, BLOC1S6, HLA-DMB, FAXC, RAB7A, PKIB, LDLRAD3, ATP6V0D2, C2CD5, DMXL2, MPG, ITK, SULT1C2, HES4, LAMA1, DDIT3, SNX8, SLC41A2, TMT1B, HPGD, EVI5, ANGPTL2, SMIM24, RAB36, PRSS8, SLC16A9, VPS37A, ENPP5, RAB38, KLHDC7A, PAG1, UPP1, VPS13C, RIMS3, NEDD4L, CELF2, IL6R, JAZF1, BHLHE41, MFSD1, SNX2, GM2A, ABCA5, NDRG1, VPS41, SMTNL2, PFKFB2, ANO5, POLR3G, TMEM33, SPINK1, DHRS9, PLAAT3, BRI3, USP2, LRRC58, KCNQ4, CXCL16, PIP4P2, PTGES, SDC4, CCDC28B, STX7, SLC16A6, GDF15, RORA, GREB1, KCTD12, GPNMB, MAD1L1, STX3, ELOVL7, NPL, GPR137B, NKAIN4, MIOX, SLC12A2, CHKA, RB1CC1, OLFML2A, OBSCN, AMOTL1, DAB2, GLRX, SLC19A2, PPM1H, SRPX, CHI3L1, MYO18A, RAB17, RADX, LYSET, ADM, ABHD5, EGR2, LCORL, TSHZ1, PLEKHA6, LGALS8, MPHOSPH6, ITSN2, KIF21A, TMEM192, AHNAK2, MID2, SPNS2, EEIG1, EPHB1, RNF217, KISS1R, NRIP3, DMXL1, LGALSL, TMEM144, RALGAPA2, EPHA5, DENND1B, ATP6V1D, PKD1L2, SLC25A16, MOSPD1, SLC20A1, HEXB, HSD3B7, SETDB2, HNF4G, MYCL, LOXL1, PPARGC1A, DYNC2H1, ABHD6, ASAH1, IL17RD, FREM2, ATP6V1C1, CKB, GPRC5A, LFNG, ACBD5, KIAA1671, RRAGD, IFI30, TEX15, LBH, CALD1, TGFBR3, SLC4A11, HMOX1, GPD2, SLF2, GPR157, ABCB10, RAB32, SDS, CREBL2, ARFGEF3
